Source: Rummagene, which extracts columns of genes from supplementary tables. Genes are given as human symbols even where the study used another organism, and not in the table's order.

Genes (1081): KIF23, PRKCE, KCNE4, MAP1A, BICC1, CDK1, PHEX, BANK1, GZMB, RPLP0, DNMBP, MAD2L1, LST1, MAP7D2, PKIB, PPIB, TNFRSF1B, ZFP36L1, GLUL, AGBL4, ATF3, S100P, ITM2A, DAAM1, KLRD1, PRF1, FGD2, ALCAM, ST18, DUSP4, GATA2, HMGB2, CLCN4, DDIT4, MGAM, TNFSF13B, ARSJ, PRG2, PRSS23, KLRC3, PCDH9, RASSF4, EEF2, LEF1, KCNK6, C1QB, RPS5, HERPUD1, NCR3, LDB2, PTPRCAP, EPB41L3, LYL1, STIL, PHACTR2, BAALC, LDHB, KIR2DL4, EEF1G, ARHGAP42, FMNL2, SLC40A1, IL17C, TENT5C, CACNB4, PTGS2, CKAP4, AGFG1, DNAJC5B, NCF2, SYK, TIMP2, CD44, DLG2, CTBP2, AARD, CCBE1, EFNA5, HSP90AB1, CUX1, RPS26, JUND, DENND5B, KIF11, CA2, PCSK1N, NUSAP1, KCNK13, ZBTB16, SUGCT, SLC7A11, LILRA2, IER3, MAML3, BTG2, PPM1F, CMSS1, RAB13, SCLT1, CENPA, P2RX5, LCN2, MT2A, CD70, LGALS2, CD24, PELI1, SEC11C, ZYX, CD1E, RNF24, HPGD, LPL, STX7, CSGALNACT1, FCRLA, ZFP36L2, CLSPN, LGALS9, VMP1, UBE2J1, RNASET2, S100A10, SMC2, TUBB4B, SAMD12, KLF2, ASGR2, PTGDS, SSR4, NAALADL2, SERPINF1, BACE2, CLEC10A, NT5C3A, CCR9, ITM2C, KLRG1, MT-ND6, SH3BGRL3, CD8A, BIRC5, RGS2, BCL2A1, FILIP1L, TALDO1, CD33, ADAMTS17, EGR2, ACTB, HBB, DOCK5, SLC29A4, SERINC5, COBLL1, IL1R2, KLK1, GEN1, FCGR1A, ITGAM, RPS27, MYBL2, NPW, XCL2, PRR16, CTSH, FCRL1, VEPH1, DOCK3, SYCP2L, RASGEF1B, FCN1, HCST, CENPU, XIRP2, AOAH, NETO1, CALHM6, ANK3, TNFRSF21, TENT5A, NEDD4L, CSTB, STPG2, UBE2D1, XCL1, LCP1, SNX22, FRMD3, NME1, PDE3A, KIFC1, NFKBIA, TSPAN13, SYN3, DDIT4L, HDAC9, ESAM, TPX2, CCR10, RTN3, CRTAP, IDO1, RNASEK, IL13RA1, SHTN1, SOX4, SETBP1, PLAAT2, MMD, KIF26B, TOP2A, CD8B, SLC2A5, FCGR2A, MCTP2, CST7, AKR1C3, PDE4D, P2RY14, CMTM8, PARM1, TYRO3, LILRB3, PLPP3, CDKN1A, MAGI2, HACD1, DPH6, BUB1, TCF4, EDA, UST, SLC11A1, CD9, FRMD4B, HBA1, CCNB2, PTPRE, FXYD2, IL26, RBBP8, HLA-DPB1, SMIM5, ITGB1, GBP1, SAT1, ZC4H2, LILRA6, KLRF1, CAMK2D, BATF3, JAK2, HES4, LHFPL6, SLCO3A1, MXD1, ZNF106, PTPRC, BST1, ZMYND10, LRRC4C, FOXO3, AKAP19, CD247, GPC4, SPI1, ADAM28, AUTS2, PCNA, SLC25A5, SNX9, CTSB, ICOS, ASCL2, KAZN, ZNF98, ADAM19, SAXO2, ETS1, NOSIP, LMNA, TUBB, LYPD2, MT-ND4, TRPA1, PYGL, KCTD12, MPP1, MAP3K8, CARD11, ZNF385A, ADIRF, GABARAP, NCAM1, HSPA8, SPOCK3, TROAP, CCR6, ATP11A, TTYH3, SPRED1, SERPINB2, DHFR, RGS18, STAT4, ZNF683, MATK, AREG, FCGR3A, PRLR, LARGE1, KHDRBS2, MYO1D, COTL1, CDT1, ESR1, TPD52, SKA1, DLGAP1, SAMSN1, PZP, CD14, SMC6, SGMS2, SLC25A6, HLA-DRB1, DSCC1, HJURP, CLEC4A, LILRA1, FHIT, AHNAK, MEF2A, KLRK1, CADM1, NFATC1, HES1, PLCB1, LYST, FYB1, RNLS, VMO1, TFEC, ZNF80, OSBP2, LILRB1, LTB, PAG1, HCK, YBX1, MED13L, ARHGAP24, CNRIP1, F13A1, SERPINA1, EPB41L2, SGK1, CAV1, CORO1C, TGFBR3, CXCR6, APMAP, CD40, DUSP6, SH3RF1, CFP, LGALSL, DTNA, TAGLN2, EPB41L4A, LRRC25, FAAH2, GTSE1, RAC2, PELI2, FLVCR2, C9orf72, CD4, LACTB, RAB32, SIPA1L3, EGFL7, NCAM2, LRRIQ1, AP1S2, S100A4, IL32, PACSIN1, POLQ, MYL6, C1orf162, AGAP1, HBZ, ASAP1, TLL2, OSBPL10, SDK2, LAG3, ZNF331, ENKUR, PPM1E, DMD, ZFAT, HELLS, BCL11B, IFITM2, ST8SIA1, LRRK2, NCOR2, PRDM16, CAV2, TIMD4, SEMA3A, KCNK7, TNIP3, VSTM2B, BFSP2, ZDHHC19, GNAQ, HLA-DRA, SAMD4A, LDLRAD4, FCGR3B, CA1, APBA1, SYT1, NRP1, INSR, KIR3DL1, MT-ND3, CENPF, HIPK4, AP1S3, CDK14, ORM1, HOXA9, RAD51AP1, CDC20, TMEM51, EPHX4, TNFRSF18, SORT1, BCL2, PVALB, ETV6, SMIM24, MGST1, LSP1, TIAM1, PGD, TRIM58, THRB, LY6G6F, CXCL1, IL12RB2, HBQ1, BLK, CKS2, ASPM, IL2RA, PPP1R14A, MS4A4A, CDC25C, SLC14A1, CCL3, FANCC, NEBL, GNG4, LIMCH1, CCDC88A, FAM20A, SBF2, JADE3, S1PR5, HMOX1, VCAN, RAB3C, ITGAX, RPLP1, SPIB, MYADM, NKG7, CD36, LIMS1, ATP6V1A, PTGIR, IFNG, IFITM1, PAM, SARAF, CHST2, C1QA, ITSN1, NEGR1, MPEG1, ITGB2, GADD45A, DOK3, THBS1, STXBP2, FKBP1A, SNCA, ANXA5, KIF4A, APOBEC3A, MEIKIN, PRKCA, ARID5B, C8G, CMIP, RAMP1, ADAM12, FCER1G, LRP1B, STRBP, CCR7, TBX21, DRD4, PCLAF, EBF1, CD160, PDGFD, RPL5, CENPW, RUBCNL, CKB, CD52, GNLY, TMEM40, PLCL1, PILRA, S100Z, GZMM, GLI3, C12orf57, KCNK1, ANXA3, LMO2, PARD3B, PRELID1, PRKN, ANKRD9, HINT1, SCN9A, MS4A6A, RETREG1, NCAPG2, SELL, A2M, ABTB2, CTSZ, EMP3, CD22, TUBA1B, TREML1, HBG2, COLQ, PRDM5, MLXIPL, HMGB1, FKBP5, TUBB1, STARD13, COL26A1, TEX48, GPAT3, NRIP1, KLRB1, TSPO, GPR183, CMC1, CRIP2, PSTPIP2, BACH1, PPM1L, ANXA1, ANO6, FGF18, DEPDC1B, ANXA2, PAPSS2, CCIN, POU4F1, CAMK4, SCN1B, FOS, MELK, CLIC1, AK5, S100A11, NUMB, PBX1, SMOX, MS4A7, PTCRA, SYTL2, ROR1, BOK, GMNN, SVIL, ZFP36, TNFAIP3, ADTRP, OGFRL1, SOX5, CTLA4, MAP3K1, TKT, MKI67, HLA-DMA, ADGRG3, TRPM1, COL19A1, NELL2, FPR3, CREG1, SELP, SH3RF2, PPP2R2B, ANKS1B, C5AR2, RRAD, TK1, SLC43A2, OLR1, DUSP1, DST, B4GALNT2, TBL1X, SLC2A3, TXNIP, BRI3, NAPSA, GINS2, TGFBI, VIM, PSAP, BIRC3, GADD45G, PTGDR, CD74, IGF2BP2, SSPN, DAB1, TNFRSF13B, PRSS57, FPR1, SGCD, TOX, TYMP, MAGI3, NID1, ADGRG1, MT-CO2, ZFAND5, IRS2, TIMP1, ACSM3, HSPA5, RALGPS2, SUB1, MT-ND4L, CNFN, MEGF9, CHI3L2, CPPED1, NRXN1, SIRPA, SMPD3, SLC25A37, MYBL1, GZMH, CLIC3, FANK1, NFKBIZ, PLD4, FCRL2, CD7, ADM, IGSF3, CDA, VSIG4, VSIR, PAX5, CENPM, CCNE1, SEMA3G, SPINK2, CCL5, JAML, RNASE6, SEPTIN5, RASGRP3, CD86, CLEC7A, PYCARD, CKS1B, LCN8, NAMPT, OXTR, MEF2C, SPARC, NPR3, FGL2, NCR1, EEF1B2, CXCR3, PTTG1, FOLR3, FOXP1, INPP4B, KLRC1, SKA3, PKIG, RPS29, DENND1A, RORA, INSL6, ARHGAP26, TPM2, STK3, IGFBP7, CCL4, EPCAM, BLNK, CNTNAP2, CD19, PLEK, PPARG, CDC6, ID1, CCNG2, TUBA1A, MERTK, ARRB1, FCRL3, MCTP1, SERPINE1, DACH1, C19orf84, HLA-DMB, SDK1, CPE, TIGIT, SMCO4, NIBAN3, GSTO1, FUT7, GSTP1, ARPC1B, BTG1, MYO1E, GFI1B, IL3RA, CXCL3, CD69, DNM3, DKK2, GLT1D1, CDS1, PPA1, TEX9, SNCG, ID3, ANK2, CD96, ST8SIA6, CEBPB, ABCB9, GAPT, UBE2T, LAP3, IRF7, GALNT14, HEMGN, SESTD1, HRH2, RHOBTB3, YBX3, SLCO4C1, TYMS, PDZK1IP1, KIR2DL3, SIRPB1, RANBP17, EFHD2, C1orf54, SCD5, CEP55, EPHB6, RAB27B, S100A12, TPTE2, F2R, PGM5, CARD16, MGLL, CRIP1, SULT1A1, ADGRB3, EVI5, TP63, FRMPD3, VAMP5, TXN, KLF6, PABPC1, KIR3DL2, BID, ADGRE1, SLC4A1, IL7, RNF144B, KYNU, E2F2, MT-CYB, CA3, CXCL2, SCIMP, CPVL, PLA2G4A, YWHAH, MYOM2, SAMD3, TSC22D1, MCL1, HBD, CD3E, ZNRF3, PTPN13, CCSER1, ACTN1, MSR1, KIF14, ACRBP, SNED1, GZMA, PAK1, THEMIS, MT-CO1, GATA1, QPCT, DUT, SYNM, LILRA5, STMN1, HSPD1, CDHR4, FCER1A, SPX, CD3D, FMN1, NPHS1, HMGB3, SAMHD1, NUF2, NEXN, RHOXF1, JUN, BRIP1, KCNH8, AFF3, CD200, CATSPERQ, RGL1, CPED1, JAZF1, PDLIM1, CYTL1, SLC44A1, CXCL10, TLE5, KANK1, SCN3A, LRP1, EMP1, PTMS, GRIP1, SH3PXD2B, HOPX, HBG1, FGFBP2, NFE2, SRGN, RASGRF2, CD28, KIFC3, CEP78, CD163, CTSW, AIRE, IL10, DGKG, CATSPER1, UBE2R2, ZSWIM6, SPC24, PATJ, DAB2, ARL4C, CXCR4, LRTM3, ANTXR2, S100A9, SH2B3, SIGLEC10, EVL, ST3GAL6, DENND5A, GRK3, SPOCK1, ARHGAP6, CLEC1B, KRT86, TET2, NPM1, MBOAT2, TNFSF10, ALAS2, RPL23, PRKCH, CTSG, TCF7L2, TYROBP, RTN1, SEZ6L, PDE3B, LYAR, BCL7A, PPP4R4, RAB11FIP1, SOCS3, ABLIM1, MYL9, GNG7, AQP10, TNFRSF13C, CD99, LGALS3, TIPE3, ACTG1, RCAN3, SNX10, MAL, HS3ST3A1, CD300LF, SRGAP1, ZNF438, PPBP, POU2AF1, MYO1F, RFX2, SNX8, ID2, ADA2, PLAGL1, JAM3, IL2RG, SDC2, ORC6, PACRG, PTAFR, PDE4B, ABHD12B, GAS7, CLU, GAPDH, CD300E, JARID2, DTL, IER2, LTA4H, TSHR, NIBAN1, PLEKHO1, NCF1, C19orf33, KLRC4, NCOA4, ME1, CALM1, CEP112, IFIT2, PLEKHG1, GCA, MARCO, RGS1, MT-ATP8, APBA2, UHRF1, SYNGR1, CLVS1, CCDC50, CISH, BNC2, CHN1, TF, CPNE5, GALNTL6, CCL4L2, S100B, SMC4, IKZF2, PF4, MB21D2, FGR, C1orf21, EOMES, TOX2, CHODL, WWC2, SORCS3, MAML2, MITF, ATP2B1, LGALS1, RBFOX3, KDM1B, PADI4, MACROD2, F5, TPRG1, ACER3, TAFA1, TMSB10, LDHA, LILRA4, FCRL5, ESM1, SLC16A12, DYSF, KCNQ5, PDGFA, HTR7, PYHIN1, WWOX, MYL4, RAB31, ZMIZ1, MT-ND2, LINGO2, L3MBTL4, PLSCR1, LDLRAD3, RNASE2, EPSTI1, MEIS1, WDFY2, SASH1, CAMK1, KIF15, DAPK1, ZC3H12B, PECAM1, TAFA2, CPA6, P2RX1, COXFA4L3, ACVR2A, COCH, RUSC2, CD55, CD3G, AQP9, BEX3, EPHB1, AHR, ACY3, SLC35F3, MN1, SPON2, RAD51, RUNX2, CPNE8, IL17RA, AURKB, CDCA7, PRKAR2B, MCM4, L1TD1
Column: mmc3.xlsx-22-Megakaryocytesp_vsSCs-Unnamed_1

Genes (1304): CDK14, MCM4, KYNU, ST6GALNAC3, STIL, IER3, NPC2, PLEK, CCSER1, TPTE2, EFHD2, SLC7A11, SPOCK3, MEF2A, CTSD, HSP90B1, MED12L, ARID5B, CCDC88A, ZNF704, SCLT1, CD302, KLRC3, SERPINE1, SELL, KIR3DL1, ERVW-1, CA8, ARMH1, FCGR2A, HLA-DPA1, MAGI2, PELI2, XKR4, PRF1, CENPW, GNG3, MCTP1, CD3E, SORCS3, GLRA3, MSANTD1, KLK2, GSTO1, SOX5, TCF4, TTYH3, EGR2, ID2, PCBP3, SEC11C, ZNF683, SYTL3, NFIA, SDC2, MT-CYB, SYTL2, IL6R, PRKCA, DNAJB1, CDC42EP3, HLA-C, TPPP3, CD22, CATSPER1, LGALS3, S100A9, DENND5B, DAB1, HERC5, ID3, MEGF9, RGS7, TMSB10, CLNK, XCL1, TSHR, WDFY4, MSLN, TXNIP, GNB4, ANXA3, FPR3, FCER1A, CCL4L2, CKAP2L, ASAP1, FCN1, B3GNT7, IRF4, LTA4H, CD19, DNASE1L3, CEP112, CLEC10A, BUB1B, CLEC1B, LY86, AURKB, HPGD, ABCB9, HEMGN, C5AR1, FCGR3A, ITGAM, SCD5, DLGAP1, KIF11, SHTN1, RPL5, HRK, BTG1, MAGI3, SEL1L3, FILIP1L, CST7, ACVR2A, INPP4B, SLC4A10, PTGDR, CDC42BPA, S100A8, ZC4H2, KLF4, DUSP2, ARHGEF40, CUX2, FOLR3, HLA-DOB, CHST15, TIMD4, NOTCH2, CLEC2L, CEBPB, DNAJC5B, VSIR, SESTD1, IFITM1, MEF2C, ZNF703, FOXO3, TLR4, LRTM3, LGALS9, IGSF3, ANK3, SLC24A4, CSTA, FMN1, KCTD12, HLA-DMB, XIRP2, PTTG1, TRIB1, CLEC7A, CYBA, SSPN, PTK2, HAVCR2, ETV6, OSCAR, HLA-DRA, SPC25, RANBP1, TUBB1, PPM1E, LDHB, CHL1, RPS27, LCP1, CYFIP1, SLC6A3, DPH6, SGCD, PACSIN1, SLC25A39, RNF130, FAM20A, TSC22D3, GPR183, RSPO2, KRT1, PTPRS, CFAP73, APOC1, CD36, CALHM6, FBP1, TMEM156, MCM2, LDLRAD3, ATG7, CENPM, ARHGEF28, LILRB3, APBA2, GAB2, CXCL10, MAP3K8, BNC2, MYO1E, SPRY1, GSTP1, BCL2, CR1, ASGR1, PTAFR, C1orf54, SLC2A3, MSR1, RPL23, GALNTL6, SEZ6L, MYL12A, ZBTB16, KIF26B, HOXA7, PLPP5, MAPKAPK3, ADGRG1, PALD1, SH2B3, ARPC3, PSAP, MS4A7, MYL9, GRIP1, SLC9C1, ABCB1, AKAP19, PRELID1, FCGR1A, LMNA, PABPC1, PDE7B, FANCC, SASH1, ESCO2, ADGRE2, DRD4, TTC38, FNDC3B, NR4A2, CD8B, SAT1, HMGB3, MCL1, RORA, LDHA, SH3RF2, ITSN1, KLF6, ABCA1, OAZ1, LILRA1, PTPRG, TIGIT, TEX9, PKM, MAP7D2, GIMAP7, CRTAP, EPHX4, IMMP2L, LTB, ADAM12, BST1, CSNK2A3, COBLL1, BATF3, CTNND1, TMEM170B, YES1, BIK, SELENOP, CD40, CD24, S100P, PRSS23, TMEM176A, TLR2, SYNM, BCL7A, PLBD1, PPM1F, AFF3, BACE2, TMTC2, ZP3, ZMAT4, ME1, AIF1, PPIB, CRISPLD2, NRG1, CHODL, HSPA5, EDA, TNFAIP3, SH3PXD2B, PLXNB2, SECTM1, RNASE1, PRAM1, TXK, SPON2, SAMHD1, JUN, MT-ND2, ENKUR, ZEB2, LYN, BCL11A, EXT1, C19orf38, P2RY6, TOX2, MAL, BANK1, MN1, YBX1, CLU, GRK3, RORB, PAPSS2, CLEC12A, DDIT4, IFIT3, ASPM, CLEC4C, CDS1, FCRL2, SPINK2, CXCL8, NKG7, RUSC2, RNF157, KLRC1, RIN2, ARL4C, PLEKHO1, FCHSD2, DENND5A, SMC2, PRKN, ROR2, GTSE1, MYOF, RNF24, RASGRF2, ZNF804A, PLPP3, BOK, TIAM1, C19orf33, IL1R2, NCAPG, TMEM40, ANKRD7, DISC1, COTL1, ST8SIA6, RTN3, LILRA6, SEMA3G, LGALS1, DENND1A, PTCRA, CMSS1, ANO6, MPIG6B, EPHB6, NRIP1, MS4A4E, GINS2, SVIL, RASGRP3, PCSK5, LAYN, FOXP1, AURKA, MYO1F, CCR10, SLC2A5, PCDHGB6, FGF18, TP63, RAB27B, NPW, MYBL1, AP1S3, PPA1, DSCAML1, HNMT, CD14, CKS2, BFSP2, TROAP, CX3CR1, ADTRP, CSGALNACT1, IL22RA1, VSIG4, ILDR2, ESAM, S100A11, CCNE1, DYSF, IRF1, SCIMP, TNNT1, CRTAM, CD83, AQP9, CD79B, RETN, APOBEC3A, P2RX5, RBMS3, MYBL2, SULF2, MAFB, KLRK1, RAB3C, TREML1, LRP1, STARD13, IL7R, IFITM3, LILRA5, NME1, SLC1A7, HLA-DQB1, P2RY13, LRRK2, UBE2R2, RGL1, GAPT, CREB5, CD96, COCH, HIPK4, UBE2C, WWC2, ZNRF3, RBM47, EPB41L4A, TCF7, LRRN2, CTSZ, TKT, RILPL2, CFD, DEPDC1B, GPM6A, CSF1R, SMC4, KLRC2, MX1, HES4, PTGIR, FCRL6, LSP1, NOSIP, SMIM5, SPOCK1, DLG2, CCR1, DMD, PRKAR2B, CCNA2, CKS1B, NEDD4L, IFI44L, CPNE8, HMOX1, NCR1, C1orf162, CAV2, SMC6, ZNF521, C1orf21, CTSH, C1QB, ADM, CDKN1A, SIPA1L3, BLNK, NUSAP1, RASGEF1B, PGRMC1, NAMPT, NCAPG2, CD74, CD28, COL26A1, CAVIN2, TRPA1, PID1, DTNA, BCL11B, PGM5, SLC14A1, KIFC3, CCNG2, DPYD, PKIG, NYAP2, PILRA, PPP1R17, SH2D2A, SYTL5, IL17RA, HSP90AB1, GGA2, PKHD1L1, DUSP1, IFNGR2, BCL2A1, APMAP, FOXD1, NCF2, LILRB1, NTNG1, MT1E, MXD1, CCR6, ZFP36L2, SYK, COXFA4L3, ARMC7, RGS10, MACROD2, IFNG, DOCK3, SOCS3, FGL2, RTKN2, LAIR2, ANK2, PTPN13, MERTK, CHST2, WWOX, TRPM1, MYO3B, JSRP1, HIF1A, STMN1, LIMCH1, ARHGAP6, KCNK13, ADGRG3, PLAC8, DPYSL2, CADM1, MAML3, NPR3, IL32, S100A12, KIR2DL3, CLSPN, STEAP4, KCNH8, PRKD1, PLAGL1, OSBP2, GAB1, TYROBP, SETBP1, VNN1, SCGB3A1, PRDX1, HOPX, LAG3, KANK1, LYAR, GAS7, CD8A, BUB1, RANBP17, SH3BP2, MCC, TMEM74B, DTL, MAP3K20, SH3RF3, SIGLEC10, ADAM28, TFEC, LRRC25, FOXP3, SLC11A1, CTSB, MAML2, KIF4A, MARCO, SH2D1B, DAAM1, JAM3, BACH2, JUND, EEF2, NR4A1, NEIL1, WDFY3, GNGT1, RNASE2, SLC7A7, DKK2, MITF, CD72, SYN3, KEL, LST1, ENTPD1, CD300LF, TPD52, DAPP1, CD37, CDCA7, RBPJ, CDKN3, LILRA2, MYC, ADGRB3, CD3D, SRGAP1, RGCC, PPBP, FLT3, SGK1, KIR3DL2, EFNA5, TMEM51, CD52, BRIP1, ISG20, PHACTR2, ERICH5, CD27, AXL, CREG1, CST3, KIF14, CCR9, BCL6, GZMB, C12orf75, HSPA8, SMCO4, CD7, PARD3B, GRN, FOS, BMP3, HMGA1, TSC22D1, CLDN11, FNIP2, TUBB4B, IL3RA, PDE4D, LILRB4, PLA2G4A, TLE1, SMOC2, HMMR, EPCAM, ACOT6, DNMBP, NEBL, CAMK1, GLDC, KIF15, PLSCR1, NFATC1, PRLR, PRICKLE1, MME, IKZF2, MBOAT2, ASGR2, CHAD, ICAM1, PDLIM1, HDC, NPIPB6, PTPRCAP, IL2RG, RASAL2, NRGN, DMXL2, XCL2, KLRD1, OLFM1, DOK3, LRMDA, KCNK17, NCAM2, F13A1, HS3ST3A1, EVL, SLC2A9, RBFOX3, KLRF1, PDZK1IP1, RPL22L1, ZC3H12B, ARRB1, CKB, TRIM58, TSPAN13, MMRN2, HMGB2, KIF26A, PKIB, DST, RFX2, IFI30, KIR2DL1, TUBA1A, PTX3, C1QA, KIF2C, A2M, BRI3, PDE3A, CACNB4, OSBPL11, RGS18, TNFRSF18, SHCBP1, DSE, IL2RA, RHOBTB3, CHN1, RUFY1, P2RY14, KLF10, TCF7L2, EMP1, MAF, PAM, FTL, MAP3K1, DLEU7, C8G, PTGS2, MT-ND3, ABHD12B, S100B, MOB3B, RAB32, PNOC, DOCK4, GPAT3, ADAM23, RTN1, UST, POU4F1, AKR1C3, TFPI2, EAF2, ROR1, INSL6, OGFRL1, CYP27A1, THRB, RHEX, NMUR1, SPRED1, RAB31, PIGR, FNDC5, CMIP, RNASEK, CDA, ITGA2B, CERS6, CTSG, BIRC3, GREM2, APOO, HBA2, PLAUR, RGS13, KLHL14, SKA3, TPX2, RPS26, IL10, MGLL, TNFRSF13B, PTGDS, KIR2DL4, PLXNC1, QPCT, MS4A6A, RASSF4, TMEM178B, RFX4, CLVS1, CXCR3, NACC2, CXCR4, SLC38A11, FN1, GAPDH, FUT7, FCRLA, CHI3L2, KIF13A, LYZ, ADA2, TRPS1, CENPF, SAXO2, CAPG, S100A6, ACTG1, PROM2, GALNT14, CD9, IFIT1B, VEPH1, IGFBP7, SPI1, HMGN2, ADAMTS17, HMGB1, SLC6A13, EIF5AL1, IL2RB, SLC44A1, ALDH1A1, TCL1A, PBX1, BASP1, E2F2, CXCL3, PPM1L, MND1, SMPD3, MS4A1, TBC1D8, RNASE6, HTR7, PIP5K1B, PAK1, CPVL, TAFA2, SHROOM3, CFP, SGO1, BTG2, SHD, TNFAIP2, GZMK, NCR3, PAWR, CAMK4, CLIC2, TTN, SCT, ADGRA3, ARPC1B, RETREG1, MT-CO3, TK1, RBFOX2, RNF144B, AGAP1, RHOB, NIBAN1, LRRFIP1, SDK2, MKI67, SH3RF1, MBNL1, IGSF6, TSPO, RGS1, SPX, RBP7, LYL1, LINGO2, COL19A1, DUSP4, COL4A3, ZFP36L1, MYO1B, CNFN, ZFAND5, BMP6, CES1, KLRC4, ID1, PLXDC2, SLC40A1, NUP214, LDLRAD4, UGCG, PYCARD, PF4V1, SNX10, PTMS, MCM7, MZB1, C9orf72, HERPUD1, ACP5, FFAR1, MRLN, L3MBTL4, BACH1, ENHO, CPM, CSTB, TBL1X, TOP2A, CENPP, COL6A2, CYP7B1, SNCA, LPCAT2, CSF2RA, JCHAIN, TALDO1, GPR155, NELL2, ACTN1, KIFC1, NEFL, DUSP6, EMILIN2, PDE3B, EEF1G, GPRC5D, C5AR2, TYMS, PRKCH, TUBB, PLA2G7, UBE2T, SUGCT, AHR, MB21D2, FGD2, CXCL2, SPTLC2, RAMP1, GLT1D1, PRR16, CLC, FCGRT, FMNL2, PPP1R9A, NCOR2, ETS2, VAMP5, CD68, FRMD3, NFE2, CD1E, FTH1, EOMES, TPRG1, LIMK2, ICOS, SLC4A4, SYNGR1, CARMIL1, DNM3, GNS, ASCL2, MCEMP1, CD163, NTM, ANKRD9, SAMD3, NRP1, DIAPH3, MARCKS, DSC2, CENPE, CLMN, CLIC1, SGMS2, OLR1, EMID1, TNFSF13B, ST8SIA1, ACTB, KCNK7, PLCL1, DTHD1, CALHM1, KIRREL3, FPR1, CXCR6, IL12RB2, ZDHHC19, CACNA2D3, NID1, HOXA9, CSF3R, AUTS2, PIF1, SRGN, GLCCI1, VPREB3, SCN9A, CD4, JUNB, VMP1, RASSF2, RAC1, TGFBR3, SLC25A37, CCNB2, EGFL7, KCNK1, EPHB1, VSTM2B, MGAM, SESN3, KLRB1, MGAT4C, LARGE1, NHSL1, KCNQ5, LY96, GNG4, SIRPA, ORC6, SCN1B, SBF2, SSR4, BAZ2B, ARHGAP15, ABCA9, GNG7, INSR, EPSTI1, NPM1, EVI5, PCLAF, NFKBIA, COL24A1, MT-ND6, RCAN3, NCF1, HBA1, HSPD1, PPP2R2B, S1PR5, BIRC5, CNTNAP2, SLC8A1, TENT5A, SCN3A, SLCO4C1, NAAA, IGF2BP2, SH3BGRL3, PHACTR1, ZFAT, ASB11, FRY, GLUL, CCR2, CDT1, ALOX5, ST3GAL6, SUB1, LCN8, CCL5, BICC1, LGALSL, THSD7A, FANK1, ANXA5, CD93, CCNB1, RUNX2, CD160, TBC1D9, MATK, SAA1, PASK, MICAL2, SLC4A1, OSBPL10, LAP3, FBXO43, C1QC, DAB2, PRDM16, PELI1, AIM2, CENPA, LEF1, MEIKIN, IER2, SELP, NRCAM, HTR1F, TNFRSF4, POLQ, PLK1, FGD4, ACSL1, LCN2, CPPED1, HEY2, RPS4Y1, PROC, TREM1, FCER1G, BLK, PAG1, STAT4, ATP2B1, PDGFA, ATP11A, TIMP2, TMEM176B, ATP6V1G3, CD55, CDKN1C, SLC31A2, PLAAT2, CEP55, SNTG2, ADGRE1, IFIT1, JAZF1, SLC13A4, PPARG, MYL6, LILRB2, LMO2, FRMD4B, PARM1, ZNF331, TM4SF19, ITGA9, ESR1, S100Z, MT-ATP8, HES1, ABLIM1, PLCB1, PCNA, ADIRF, IRF7, HLA-DQA1, AK5, TYMP, TMEM163, GMNN, GATA2, PCSK1N, BID, NAP1L1, PYGL, NUF2, SLC24A3, GMPR, GPC6, C12orf57, AIRE, IFITM2, RCOR1, TAGLN2, CCL3, GADD45B, RPLP1, PZP, AGBL4, UBE2J1, STPG2, IL1B, KIF21A, SNX30, IL13RA1, TKTL1, FCAR, AKAP6, JDP2, PPP1R15A, GUCY2C, CXXC5, ANTXR2, RASSF6, CDHR4, FAM110C, ARHGAP42, KDM1B, OXTR, TYRO3, FCER2, LGR4, LHFPL6, SOX4, HELLS, SERPINF1, RASD1, RRM2, FOSB, AQP3, SULT1A1, BLVRB, CDCA2, CCR7, DHFR, HDAC9, ZNF106, ISG15, E2F7, NCKAP5, CUX1, SIRPB1, UBASH3B, CLEC4E, CD247, CTLA4, CPNE5, CD33, GASK1B, FYB1, ITGB1, MAP2, IL18RAP, SYCP2L, PATJ, CRIP2, ATP6V1A, TMTC1, TNFRSF17, PRAG1, STAT1, NCAM1, PLXNA4, DIAPH2, MT-ND4L, EREG, ADAP2, ABCC3, SAMD12, CD1C, GPBAR1, CISH, TBX21, SLC25A6, FABP5, PF4, TBXAS1, CDC20, NCOA3, CYP46A1, APBA1, GBP1, MS4A4A, MRC1, RBBP8, THBS1, JAML, CD3G, GADD45G, RPS29, FCRL1, PPP1R14A, STX11, LILRA4, KLK1, SIGLEC7, CTTN, CYP1B1, JAK2, HRH2, FKBP5, AREG, SERPINA1, NEGR1, MED13L, LRRC73, LACTB, INPP5A, F5, LGALS2, CTSL, TIMP1, RGS2, RXRA, ABTB2, CXCL13, SPECC1, RHOC, CYSLTR1, EPB41L3, TRAT1, DUT
Column: mmc3.xlsx-23-pDC_vsNot_SCs-Unnamed_1

Genes (1443): CERS6, GAPT, TCF7L2, RNF130, RUFY1, MT-ND4L, CMIP, CD302, ARRB1, MEGF9, TPD52, BOK, RNASET2, GPR183, RGS18, KIF13A, SCT, PPP1R14A, SLC35F3, LILRB2, SLC22A15, P2RX5, MERTK, RAD51AP1, CCR10, ANXA2, CD8A, LY96, BRI3, ZNF704, THBS1, TPPP3, GUCY2C, BCL11A, KEL, IL32, UBE2C, LRRC73, LILRA1, ABTB2, TENT5A, MT-ND1, AP1S2, LMNA, DNAH8, CEBPB, PTPRCAP, GLRA3, PDGFA, YWHAH, VNN1, FANCC, DHFR, ADORA1, PDGFD, ANKRD7, KIF2C, PAWR, ABCB1, CXXC5, LCP1, ITGA2B, STARD13, PAPSS2, EVI5, SEL1L3, BLK, CCNB2, CPNE8, LEF1, AK5, IKZF2, CSGALNACT1, SLC12A3, TNFAIP6, DOCK3, CENPA, CXCL10, TF, CYP27A1, FCER2, KCNK6, SERPINE1, DPYD, PTK2, FKBP1A, CHL1, CTLA4, APOC1, SYTL3, LGALS1, LRRC26, PAG1, RASSF4, THEMIS, KIR2DL1, LAIR2, ZP3, CTSS, AKAP19, YES1, PDZK1IP1, CFP, SCLT1, TTC28, NEDD4L, RHEX, CCIN, FILIP1L, SPX, EOMES, LILRA6, P2RX1, BUB1, SMIM5, SLC38A11, CENPW, DSE, ACVR2A, TBC1D9, SNCA, EDA, FCRLA, NAPSA, CLIC2, CYSLTR1, ATP8B4, TMEM156, F5, FPR3, CAVIN2, MYBL1, CCL4L2, IL7R, PNOC, PLCB1, FLT3, HDAC9, FOS, FHIT, CHODL, SPRED1, KCNK7, RFX2, SOX5, ESCO2, NACC2, CD24, ZNF438, HBA1, KRT86, CD8B, RNASE1, CXCL1, SESN3, LARGE1, DENND5A, MXD1, HNMT, DNAJB1, RPLP1, TNFRSF21, RBM47, LILRB3, KLRC1, TBX21, AHR, JADE3, MT-ATP8, RGCC, TSPAN13, SLCO4C1, AFF3, ORC6, C5AR1, LYN, S100A9, ARHGAP42, MT-ND3, CD79A, EIF5AL1, ABHD12B, BANK1, SAXO2, GAS7, MRLN, TLE1, ANPEP, MX1, ADM, SSR4, GAB1, RGS13, FMNL2, POU2AF1, TAFA1, RAMP1, ZSWIM6, LGALS2, TRPS1, CACNB4, SBF2, NFIA, CDC6, CDKN1C, COLQ, KLF4, CXCL13, C19orf84, IGFBP7, OSBPL10, IER2, PBX1, NCKAP5, RTN3, NCAPG2, RHOBTB3, G0S2, FGR, TMEM178B, DAPK1, TMEM170B, SMIM24, PRKCA, LAG3, ANK3, SLC31A2, INSR, LCN2, VSIG4, MYC, TNNT1, NCR3, JUNB, HSPA8, NR4A1, SLC2A5, SLC2A9, ICAM1, CFAP73, SH2D2A, ASCL2, VSTM2B, SIGLEC7, CUX2, MND1, LDLRAD4, TKT, NCOR2, RP1L1, JCHAIN, VIM, STXBP2, MYL6, PPP1R17, CLVS1, SLC1A7, MAL, PLXNA4, RIN2, L3MBTL4, CPA6, HSP90B1, MT-ND5, CYBB, ITGB2, CDS1, SETBP1, TMEM40, CXCR6, NPIPB6, CLEC4E, ADA2, ENHO, S100A10, KLRD1, NAIP, ACSL1, CORO1C, SLC25A37, CFD, DUSP6, CENPF, IL2RG, AKR1C3, VPREB3, SLC24A4, SH3RF1, LAP3, TAFA2, COCH, KCNQ5, MT-CO2, FCRL6, LIMS1, B4GALNT2, JAML, NEXMIF, ETS2, ADGRE1, UBE2S, LIMCH1, FOXP3, STK3, AREG, GAPDH, ARID5B, CSF1R, SARAF, KLK2, DNAJC5B, MRC1, CYFIP1, RHOC, TRIB1, PDE3B, CDCA7, KLRK1, CPPED1, GSTO1, CLEC12A, FN1, PRKD1, AGBL4, TSHR, CSF2RA, PLXNC1, GRIK4, HAVCR2, RPL5, ITGAX, SLC25A39, TGFBR3, BTG1, PRAM1, DTNA, MTSS1, MGAM, OSBP2, FOXD1, RNASE2, MS4A4A, MT-CYB, GGA2, KIR3DL2, CADM1, RSPO2, PPARG, CREB5, AIRE, TYRO3, TNFAIP2, PKHD1L1, A2M, CRISPLD2, S100B, PARD3B, STAT4, TNFSF13B, HLA-DQB1, KLHL14, FCRL3, HSP90AB1, RUNX2, S100P, ARMH1, MCEMP1, TMSB10, TRAT1, MYL9, MAML3, CNFN, LDHB, CAV2, RBBP8, TNFSF10, ABCA1, FCN1, RAB32, ADAM23, IL2RB, TIPE3, FANK1, CA2, NAALADL2, CCR9, IRF7, SORT1, EEF1B2, EGR1, EGFL7, CXCL8, MCM4, KIF26B, AOAH, SIGLEC10, MYOF, SLCO3A1, KIF21A, IRAK3, SMC6, TYROBP, XCL1, CD70, LGALSL, TNFAIP3, CKB, ESR1, POU4F1, CPM, LACTB, CENPM, SERINC5, SAT1, ANKRD9, TTYH3, RAB11FIP1, AQP9, KLRC2, UBE2J1, CD83, GATA2, SOX4, DSCAML1, RHOB, ZNF106, HTR1F, RGS10, SYNM, DNM3, PEG10, RALGPS2, HS3ST3A1, OSCAR, TEX9, DUSP4, SNX10, AGAP1, EPHB1, ARPC1B, ISG20, CLIC1, PCBP3, GLDC, CST7, SIPA1L1, RAB31, ZFP36, MS4A6A, NUP214, NELL2, CTNND1, CD69, FAM110C, CD36, CD86, NRGN, F13A1, LILRB4, CDA, TFEC, DSCC1, ITGB1, FNDC5, SORCS3, NUF2, EMP1, HIP1, SDK1, RETN, SLC7A7, CD55, CLDN11, ZNF331, TMEM74B, SULF2, PTGIR, SLC7A11, IL1B, IGF2BP2, SH3BP2, THSD7A, ZEB2, ST6GALNAC3, ARHGAP26, CD37, HLA-C, NCAM2, TBL1X, SRGN, ARHGEF28, DENND1A, RBP7, C12orf57, HLA-DMB, SLC4A4, ARHGAP6, TMEM163, BICC1, LYZ, MITF, ZFP36L1, PTGDR, GZMB, MEF2A, CCNE1, DMD, MACROD2, TPTE2, HPGDS, PRELID1, COL19A1, RAB13, PATJ, SLC4A1, MAF, HERC5, CCR6, PTAFR, MYO1F, FUT7, MYO1B, EVI2A, PBK, CENPE, SPC25, ESAM, MYOM2, ZMIZ1, BAZ2B, SGK1, SDK2, OXTR, SH3BGRL3, ZNF521, CD3G, HMGB2, DLGAP1, CHN1, DOCK5, GAB2, AURKB, EMILIN2, ARHGEF40, DUT, GZMH, CAMK2D, FKBP11, SAA1, TPRG1, RASGRF2, COL6A2, KLRG1, PHACTR1, SMC2, MSANTD1, C1QC, NTM, GLUL, SOCS3, CEBPD, HES4, EPCAM, GALNT14, SH3RF3, MED12L, EFNA5, P3H2, BMP6, CCSER1, IFIT1, KIF11, APLP2, DAB1, FBP1, CDC20, CD27, TEX14, CPED1, GZMK, P2RY6, SNED1, NAP1L1, MGST1, FCHSD2, IFI6, CLCN4, DRD4, NRXN1, PGD, GREM2, PHEX, FCRL1, PCSK5, SCIMP, FGD4, PYCARD, CD1C, PLEK, FGF18, EPB41L2, OLFM1, RPL22L1, ARPC2, ASGR2, SECTM1, ARHGAP24, CPVL, SNX22, LRP1, CAPG, PDE3A, FOSB, PIF1, IL13RA1, MEF2C, BATF3, KIF15, HOPX, KRT1, SLC13A4, LGR4, SRGAP1, SH2D1B, PTPRS, GPC4, NEFL, SLC43A2, ACOT6, ADK, TAGLN2, MBOAT2, MYO1E, PCDHGB6, TIMP1, INSL6, VMO1, RNF24, SERPINB2, RGS2, SCGB3A1, CSF3R, OLR1, EXT1, ADAM12, NIBAN1, GMNN, TXNIP, CD7, KYNU, EPB41L3, QPCT, TENT5C, RFX4, TOP2A, LRRK2, AXL, CNRIP1, IFNGR2, TLR4, PDE7B, CD33, S100A6, CRIP1, KLRC4, AHNAK, SEMA3G, CD79B, MCM2, FCGR2A, ROR2, LRTM3, CKS2, CD163, MT-CO1, CD19, GINS2, POLQ, CHAD, HPGD, SH3PXD2B, STAT1, KIR2DL3, PLXDC2, ACP5, GALNTL6, RPS26, HLA-DPA1, OGFRL1, FAAH2, ST18, TTC38, CHST15, CMC1, ZNF98, AUTS2, TROAP, CPE, PLAGL1, MN1, FAM20A, CX3CR1, CTSL, CSTB, MMD, CDHR4, TREML1, CLIP2, TET2, SLC6A13, KCNK1, TIAM1, SUB1, UBE2R2, HMGB3, HLA-DOB, GPC6, EEF1G, ACTG1, NPM1, PAK1, EPHB6, HEY2, DDIT4, LAMP5, ZDHHC19, CUX1, UBE2T, FKBP5, NOSIP, HEMGN, DMXL2, TCF7, TSC22D3, IL1R2, BIK, LRP1B, PTPN13, BASP1, AIM2, CRIP2, KLF10, PLEKHG1, SGMS2, HLA-DQA1, TNFRSF13C, HSPD1, FCER1A, KDM1B, GRIP1, MCC, IFI30, CTSD, NHSL1, CD160, MS4A4E, LINGO2, GSTP1, CYP46A1, RNASE6, IRF8, TIGIT, SYT1, PLSCR1, EREG, COL26A1, XIRP2, ID3, MEIKIN, DNMBP, ZC4H2, GADD45G, KANK1, CPNE5, FPR1, PROM2, SAMD4A, PZP, TRIM58, CD3D, PLAC8, STEAP4, C1QA, RBPJ, NR4A2, MT1E, POU2F2, CALHM1, LRRN2, SCD5, PPP1R14B, MS4A1, ANXA5, ADAM19, ADGRE2, PTGDS, TP63, ACTN1, NKG7, TUBB, P2RY14, CR1, C12orf75, GPAT3, SPARC, DOCK4, EPHX4, SLC2A3, PLBD1, SLCO4A1, CLSPN, SGO1, SPOCK1, ZNRF3, MSLN, FBXO43, HMGN2, ASB11, PGRMC1, TNFRSF18, ZFAND5, PTTG1, GMPR, MYL12A, TYMS, SMC4, TXK, CHI3L2, EPHA2, BCL7A, TMTC1, SLC9C1, PLPP3, HIF1A, KIR3DL1, ZNF385A, HIPK4, SLC14A1, HDC, CLNK, PMAIP1, CARMIL1, PRKN, UST, LY86, HMOX1, KIFC3, ABCB9, ADAMTS17, MAFB, PKIB, TNIP3, NRG1, ASPM, FCGRT, NEIL1, PPM1E, IL10, CXCL3, PTGS2, KLRF1, LYL1, TYMP, HERPUD1, SYTL5, PRDX1, OSBPL11, MKI67, ILDR2, RRAD, KHDRBS2, SULT1A1, CDC42EP3, DPH6, ASAH1, PCLAF, RASSF6, MSR1, SH3BP4, TNFRSF4, CD247, PAM, TKTL1, PF4V1, KAZN, ANK2, RAB27B, FOLR3, NCALD, PASK, AKAP6, NRCAM, GLT1D1, MT-ATP6, FYB1, RGS7, FFAR1, SNX8, INPP4B, IFIT3, DLEU7, ID1, FGD2, MGAT4C, NFKBIA, ALOX5, FCGR3A, NLGN4X, ITSN1, LGALS3, IL7, DENND5B, S100A4, PLAUR, LRRFIP1, FCRL2, NFATC1, SAMSN1, ANXA1, PCDH9, CSNK2A3, PLA2G4A, KCNH8, HTR7, ZNF703, ZNF804A, RASAL2, XCL2, CKS1B, CD28, CDT1, NFE2, MAGI3, PDE4D, CTSW, IFNG, GNG4, IFI44L, MYO3B, SKA3, CTSG, PPP2R2B, DST, CDKN1A, ADTRP, IL2RA, IL18RAP, PRAG1, LDHA, TFPI2, CD300E, PPIB, FTH1, PALD1, ZC3H12B, ENTPD1, RBMS3, S100A11, FXYD2, IL12RB2, CHMP4C, PELI2, FCER1G, TUBB1, PKM, CD1E, MPEG1, TUBA1A, LILRA2, ERICH5, LDLRAD3, ZMAT4, IL6R, MCM7, NAMPT, TMEM176B, MNDA, UGCG, HLA-DMA, EAF2, DACH1, C1QB, RASSF2, SLC24A3, NT5C3A, ISG15, ERVW-1, TSHZ2, GNGT1, SLC11A1, UBASH3B, NCF2, THRB, TM4SF19, C5AR2, OAZ1, BTG2, IGSF3, PPP1R15A, MAP2, MB21D2, RUSC2, CD93, CTSB, KLF2, JAM3, VEPH1, HOXA9, ACSM3, CEP78, SYCP2L, PLK1, VSIR, PDE4B, FTL, DYSF, CD68, SYN3, TIMD4, SMOX, TNFRSF13B, CYP7B1, RAC1, MAD2L1, MT-ND4, GIMAP7, RETREG1, ANKS1B, MARCO, MARCKS, BLNK, BCL2, PF4, TSPO, CD74, AARD, PHACTR2, ICOS, FGL2, CAMK1, DUSP2, BCL6, CLIC3, WWOX, CD38, KLRB1, SNTG2, SEC11C, BCL2A1, COL4A3, NPR3, GNAQ, PSAP, S1PR5, GADD45A, CEP55, EFHD2, ETV6, SMOC2, MAP7D2, BID, FABP5, BRIP1, IFIT1B, GNG7, RASD1, LST1, SMCO4, YBX1, E2F1, CMTM8, PRG2, MYO1D, JUN, RILPL2, MACC1, STPG2, SCN3A, DKK2, CD40, RBFOX3, LSP1, SVIL, STX11, NPHS1, COTL1, CD52, HSPA5, PTX3, CCR2, MAP3K20, SLC40A1, TMEM51, RNF212B, RNF157, PTMS, CLEC4C, HCK, AIF1, E2F7, CCDC50, PCSK1N, PIGR, AQP3, CD200, CCR7, MME, RGL1, PADI4, PID1, LILRA4, BIRC5, DIAPH2, NCR1, SPECC1, TALDO1, FNIP2, PTPRC, RTN1, GTSE1, DAPP1, C9orf72, ANO6, VCAN, PGM5, PLA2G7, LTA4H, TBXAS1, C19orf33, PRICKLE1, SERPINF1, VMP1, TOX, PILRA, HBA2, MATK, CTTN, XKR4, CALHM6, SLC4A10, RPSA, GEN1, KIR2DL4, PLXNB2, DTHD1, CYP1B1, BLVRB, MBOAT7, CRTAM, SELENOP, NOTCH2, CARD11, BEX3, MMRN2, HRK, LILRA5, C8G, MAP3K1, WWC2, AURKA, ITGA9, HINT1, LTB, SLC44A1, E2F2, EGR2, TMTC2, SYK, ADGRA3, FRMPD3, GNB4, PACSIN1, S100Z, IFITM3, ATP2B1, PRR16, PRSS57, MAP3K8, TIMP2, ANTXR2, DEPDC1B, KCNK13, ETV5, EPSTI1, IER3, CCL5, SAMD12, YBX3, DUSP1, CALR, ABCA9, GNS, SEMA5A, CLDN4, JUND, STIL, SLC25A6, TK1, SGCD, NETO1, SAMD3, B3GNT7, RNF144B, PROC, PTCRA, CEP112, APBA1, NUMB, CRTAP, NCAPG, GRK3, CDC42BPA, PCDHGA7, COXFA4L3, PRF1, ME1, ENKUR, RRM2, DTL, RANBP1, CXCL2, SPRY1, HES1, RORB, IGSF6, ADAM28, CYBA, ZNF683, CKAP2L, ASAP1, S100A8, RAD51, ARL4C, SPINK2, SFTPB, MS4A7, CATSPER1, CD14, KCNK10, IMMP2L, LMO2, LCN8, SCN9A, RAB3C, KLF6, PSTPIP2, CTSZ, CREG1, ATP6V1G3, CDCA2, BFSP2, ATF5, CCNA2, EPB41L4A, KRT5, IL3RA, CD96, ADGRG3, CDKN3, MICAL2, ABCC3, CLMN, SIPA1L3, MAP3K7CL, NPC2, GPRC5D, MAGI2, ST8SIA6, CD72, IRS2, KLRC3, SESTD1, HMMR, HRH2, RORA, SHTN1, NAAA, PLD4, SMPD3, ZFAT, SASH1, MYBL2, CLEC7A, ADGRG1, CLEC4A, TNFRSF1B, APBA2, NYAP2, GPM6A, CD44, IL22RA1, EEF2, TLR2, MGLL, ROR1, GADD45B, LHFPL6, KIFC1, BNC2, DLG2, MT-ND2, JDP2, C1orf54, LRRC4C, ALDH1A1, MOB3B, C1orf21, EMID1, FRMD4B, CARD16, SPOCK3, P2RY13, TCL1A, ACTB, SSPN, SLC8A1, CST3, SPI1, PACRG, ABLIM1, PPM1L, GNG3, ABCA6, NPW, SUGCT, SERPINA1, NID1, PTPRG, MPIG6B, BACH2, HELLS, SHROOM3, KIF4A, PRLR, CCR1, COL24A1, PCNA, SNX30, PLAAT2, RASGRP3, PAX5, DPYSL2, RANBP17, PKIG, EVL, SYTL2, PTPRM, PYHIN1, ITGAM, TPX2, ZMYND10, MCL1, KNL1, LYPD6B, LRMDA, DIAPH3, PLEKHO1, C1orf162, SCN1B, TTN, TREM1, PLCL1, RPS4Y1, CCNB1, PRSS23, PPP1R9A, CXCR3, CLEC1B, NLRP3, DAB2, CAMK4, SDC2, SH3RF2, MAPKAPK3, IL26, SELP, ANXA3, HLA-DRB5, KIF14, TSC22D1, CNTNAP2, BACE2, KCTD12, SLC6A3, CKAP4, ADIRF, CSTA, CTSH, LAYN, BIRC3, RTKN2, DSC2, AP1S3, EMP3, SLC25A5, KIF26A, IDO1, PPBP, FMN1, ADGRB3, GLCCI1, HLA-DRA, PRDM16, BCL11B, NTNG1, EBF1, BMP3, RNASEK, PRKCE, ST8SIA1, TRPM1, PRDM5, SEZ6L, TRPA1, CENPP, CLEC2L, HMGA1, NUSAP1, IFITM2, HMGB1, HOXA7, CLU, RCAN3, COBLL1, SAMHD1, GABARAP, MT-ND6, E2F5, DOK3, MT2A, MELK, RCOR1, JSRP1, S100A12, NMUR1, CLC, NEGR1, NEBL, APOBEC3A, PARM1, BUB1B, DISC1, TXN
Column: mmc3.xlsx-24-pDC_vsSCs-Unnamed_1

Paper: PMC12629823 (part 8 of 10)
